Paper: PMC6168301
Gene lists read by software from the paper's tables and supplementary files (Rummagene). Names were converted to human gene symbols, whatever the organism studied; row order is not kept.

Column: 10.1194_P086710_jlr.P086710-1.xlsx-Sheet1-Gene; 10.1194_P086710_jlr.P086710-7.xlsx-Sheet1-Gene_name
Caption: Supplemental Data
Genes (11): APOC1 APOM APOA2 APOE APOA4 APOB APOC2 APOH APOA1 APOA5 APOC3

Column: 10.1194_P086710_jlr.P086710-2.xlsx-GLGC-Gene
Caption: Supplemental Data
Genes (7): APOM APOH APOA5 APOB APOA4 APOE APOC2

Column: 10.1194_P086710_jlr.P086710-2.xlsx-CARDIoGRAM-Gene
Caption: Supplemental Data
Genes (6): APOA5 APOB APOH APOM APOC2 APOA4

Column: 10.1194_P086710_jlr.P086710-4.xlsx-Other_APO_genes-Gene; 10.1194_P086710_jlr.P086710-4.xlsx-Other_APO_genes_CNV-Gene
Caption: Supplemental Data
Genes (9): APOC3 APOA5 APOA1 APOC2 APOH APOC1 APOM APOA2 APOA4
